Paper: PMC3893392
Source: Rummagene, which extracts columns of genes from supplementary tables. Genes are given as human symbols even where the study used another organism, and not in the table's order.

Column: 1471-2466-14-3.nxml--Biomarker1
Caption: several biomarkers associated with asthma and inflammation were significantly elevated upon OVA exposure (Table **1**)  Biomarker patterns in BALFEotaxinFibrinogenFGF-9FGF-2KC/GROαIFNγIP-10IL-1βIL-4IL-5IL-6IL-7IL-10IL-11IL-12p70IL-17AIL-18LymphotactinMDCMIP-1αMIP-1βMIP-1γMIP-2MIP-3βMMP-9MCP-1MCP-3MCP-5MPOSAPSCFRANTESTIMP-1TNFαsVCAM-1
Genes (18): CCL2, CCL5, CCL7, CXCL10, FGF2, FGF9, IL10, IL11, IL17A, IL18, IL4, IL5, IL6, IL7, KITLG, MMP9, MPO, TIMP1
